Gene lists read by software from the paper's tables and supplementary files (Rummagene). Names were converted to human gene symbols, whatever the organism studied; row order is not kept.

Genes (31): BAD, BID, CASP3, CASP7, CASP8, CASP9, CCNB2, CCND1, CCNE1, CCNE2, CCNH, CDK1, CDK2, CDK4, CDKN1B, CYP17A1, CYP19A1, CYP1A1, ESR1, ESR2, FSHR, GAPDH, HSD17B1, MCL1, MYC, NFKBIA, PAK1, PCNA, SLCO3A1, STAR, TP53
Column: ijms-25-02468.nxml-Table_2-Gene_Name

Genes (10): CCND1, CCNE1, CDK1, CDK2, CDK4, GAPDH, MCL1, PCNA, SLCO3A1, STAR
Column: ijms-25-02468.nxml-Table_3-Gene_Name

Genes (12): CCNB2, CCND1, CCNE1, CDK1, CDK2, CDK4, GAPDH, MCL1, PCNA, SLCO3A1, SP1, STAR
Column: ijms-25-02468.nxml-Table_4-Gene_Name

Paper: PMC10930803
